Paper: PMC12627930
Source: Rummagene, which extracts columns of genes from supplementary tables. Genes are given as human symbols even where the study used another organism, and not in the table's order.

Column: BIOF-51-0.nxml-TABLE_1-Concentration_level
Genes (5): C6 C2 C4A C5 C3
